Paper: PMC8316550 (part 1 of 2)
Source: Rummagene, which extracts columns of genes from supplementary tables. Genes are given as human symbols even where the study used another organism, and not in the table's order.

Column: 41467_2021_24482_MOESM13_ESM.xlsx-Figure2a-Unnamed_3
Genes (106): MAP3K20, NSD2, TXNDC16, TXNDC5, TXNL1, TXNL4A, TXNRD2, TYMS, UBAC1, UBALD1, UBALD2, UBAP1, UBAP2, UBE2E3, UBE2F, UBE2H, UBE2M, UBE2O, UBE2V1, UBE3B, UBL7, UBN2, UBQLN1, UBXN11, UBXN2A, UBXN6, UBXN8, UCP2, UGGT2, UHMK1, UIMC1, UNC45A, UROD, UROS, USP12, USP14, USP33, USP45, VAMP7, VCAN, VPS28, VPS37A, VPS50, VRK1, VRK2, VSIG4, VTI1B, VWA5A, VWCE, WASF1, WASF2, WBP2, WDHD1, WDR13, WDR26, WDR45, WDR49, WDTC1, WIPI2, WNK1, WRN, XK, XPO7, XPOT, XPR1, YBEY, YBX3, YIPF2, YIPF4, YIPF6, YOD1, YPEL2, YPEL3, YPEL4, YY1AP1, ZBTB16, ZBTB44, ZDHHC2, ZDHHC20, ZDHHC3, ZER1, ZFAND2B, ZFAND4, ZFAND5, ZFAND6, ZFYVE1, ZFYVE21, ZGRF1, ZMAT2, ZNF175, ZNF213, ZNF23, ZNF346, ZNF410, ZNF418, ZNF592, ZNF653, ZNF697, ZNF777, ZNF79, ZNHIT1, ZNRF1, ZRANB1, ZSWIM1, ZUP1, ZWILCH

Column: 41467_2021_24482_MOESM13_ESM.xlsx-Figure2c-Unnamed_43; 41467_2021_24482_MOESM13_ESM.xlsx-Figure2d-Unnamed_1; 41467_2021_24482_MOESM13_ESM.xlsx-Figure2d-Unnamed_6; 41467_2021_24482_MOESM9_ESM.xlsx-Supplementary_Data6-Supplementary_Data6_Spearman_correlation_coefficiencies_of_mRNA-miRNA_pairs
Caption: the post-transcriptional regulatory network associated with genes in Fig. 2c. Results showed that miR-25-3p, miR-48**6**  Supplementary Data 6
Genes (25): CD28, CD3D, CD8A, CDC34, CXCL8, CXCR1, CXCR2, EOMES, FOXO3, GABARAPL2, GATA3, IL1R1, IL1R2, IL23A, LCK, MMP8, MMP9, NEDD4L, PINK1, S100A12, S100A8, TLR4, TLR6, UBE2E3, ZAP70

Column: 41467_2021_24482_MOESM13_ESM.xlsx-Figure3b-Unnamed_1
Genes (61): A1BG, ADAMTSL4, AGT, AHSG, APOE, APOH, BID, C3, C5, CD59, CDC42, CSF1, CTSB, CTSH, CYCS, DDT, EIF5A, F2, FGB, GAPDH, HPSE, HRG, HSPE1, IGFBP3, ILK, INHBC, INHBE, LBP, LDHA, LGALS1, LGALS3BP, MIF, MMP14, MSTN, NME3, ORM2, PDCD6, PF4, PF4V1, PGLYRP1, PLA2G7, PRDX2, PROS1, PSAP, RARRES2, RHOA, S100A12, S100A8, S100A9, SERPINA1, SERPINA3, SERPINE1, SERPING1, SOD1, STAT3, TF, THBS1, YWHAE, YWHAH, YWHAQ, YWHAZ

Column: 41467_2021_24482_MOESM13_ESM.xlsx-Figure4a-Unnamed_1
Genes (106): ADAM8, ADGRE3, ADGRG3, ALOX5, ANPEP, ANXA3, AOC1, ATP8B4, AZU1, BPI, C5AR1, CAT, CD177, CDA, CEACAM1, CEACAM3, CEACAM6, CEACAM8, CHI3L1, CKAP4, CLEC4D, CPPED1, CR1, CRISPLD2, CTSG, CTSS, CXCL1, CXCL8, CXCR1, CXCR2, CYSTM1, DEFA1, DEFA1B, DEFA4, DOK3, ELANE, F2RL1, FCAR, FCGR2A, FCGR3B, FGL2, FOLR3, FPR1, FPR2, FTH1, GCA, GMFG, GPR84, HK3, HPSE, HSPA1A, HSPA6, IL18RAP, IMPDH1, ITGAM, ITGAX, LAMP2, LILRA2, LILRB2, LILRB3, LRG1, LTF, MAPK14, MCEMP1, MGAM, MMP25, MMP8, MMP9, MNDA, MPO, MS4A3, NFAM1, ORM1, P2RX1, PADI2, PGLYRP1, PLAU, PLAUR, PTAFR, PTPRN2, PYGL, QPCT, RAB44, RNASE2, RNASE3, RNASET2, S100A11, S100A12, S100A8, S100A9, S100P, SELL, SERPINB10, SIGLEC5, SIRPA, SIRPB1, SLC11A1, SLC2A3, SLC2A5, SLPI, TCN1, TNFAIP6, TRPM2, TUBB4B, TYROBP, VNN1

Column: 41467_2021_24482_MOESM13_ESM.xlsx-Figure4b-Unnamed_1
Genes (20): ANXA3, CHI3L1, DEFA1B, ELANE, FGL2, GCA, HSPA6, LRG1, LTF, MPO, ORM1, PGLYRP1, QPCT, RNASE3, S100A11, S100A12, S100A8, S100A9, S100P, SLPI

Column: 41467_2021_24482_MOESM13_ESM.xlsx-Figure4c-Unnamed_4
Genes (12): ACTB, ANXA3, AOC3, ARPC3, ARPC4, ASAP2, CDK3, CLIC1, GCA, HSPA6, LTF, ST3GAL6

Column: 41467_2021_24482_MOESM13_ESM.xlsx-Figure4d-Unnamed_1
Genes (111): ACTB, ACTG1, ADAMTSL4, ANXA1, ANXA3, AOC3, APMAP, APOA1, ARF3, ARPC3, ARPC4, ASAP2, BAZ1B, BMP1, C2, C3, C8G, CAMP, CAP1, CDC42, CDK3, CHI3L1, CLIC1, COL15A1, COL18A1, COL4A2, CSF1, CST3, CSTB, CTSH, CTTNBP2, CUTA, CYCS, DBI, DMKN, DSC3, EMILIN2, F7, FXYD2, G6PD, GAPDH, GCA, GLRX, GP1BA, GPI, GPX3, GRK6, GSTO1, GSTP1, H2BC5, HLA-A, HLA-B, HP, HSPA6, IGFBP6, ITM2B, ITPR1, KCNN3, LAMB4, LCP1, LDHA, LMAN2, LOXL1, LRG1, LTF, LYZ, MARCKS, MGP, MMP14, MPO, MSN, PCOLCE, PCYOX1, PDCD6, PDGFA, PFN1, PLA2G7, PRTN3, PSAP, PSMB1, PSME1, RAC2, RETN, RHOA, S100A11, S100A12, S100A4, S100A8, S100A9, S100P, SAA2, SDF4, SERPINA1, SERPINB1, SFTPB, SOD2, SPARC, ST3GAL6, STXBP5, SULF2, TAGLN2, TGFBI, TUBA1B, TUBA1C, TUBA4A, TUBA8, UBE2L6, VASP, YWHAH, YWHAQ, YWHAZ

Column: 41467_2021_24482_MOESM13_ESM.xlsx-Figure4e-Unnamed_4
Genes (10): CCL2, CXCL8, IL12A, IL1A, IL1B, IL1RN, IL2, IL4, IL6, TNF

Column: 41467_2021_24482_MOESM13_ESM.xlsx-Figure4g-Unnamed_4
Genes (9): BRF1, BRF2, ELAVL1, FXR1, HNRNPD, ILF3, ZC3H12A, ZFP36, ZNF692

Column: 41467_2021_24482_MOESM13_ESM.xlsx-Figure5c-Unnamed_4
Genes (6): BTLA, CD3E, CTLA4, HAVCR2, ICOS, PDCD1

Column: 41467_2021_24482_MOESM13_ESM.xlsx-Figure6a-Unnamed_4
Genes (58): ADAR, AIM2, AXL, BATF2, BST2, C1S, CNP, CSF1, DHX58, EIF2AK2, GBP2, HELZ2, IFI16, IFIH1, IFIT1, IFIT2, IFIT3, IFITM1, IL15, IRF1, IRF2, IRF7, IRF9, LAP3, MX1, MYD88, NCOA7, NLRC5, NMI, OAS1, OAS2, OAS3, OGFR, PARP12, PARP9, PLSCR1, PNPT1, RTP4, SAMD9, SAMD9L, SAMHD1, SHFL, SLC25A28, SP100, SP110, STAT2, TAP1, TDRD7, TMEM140, TRIM14, TRIM21, TRIM25, TRIM5, TRIM56, UBA7, USP18, XAF1, ZBP1

Column: 41467_2021_24482_MOESM13_ESM.xlsx-Figure6b-Unnamed_4
Genes (6): IFI27, IFI44L, IFIT1, ISG15, RSAD2, SIGLEC1

Column: 41467_2021_24482_MOESM13_ESM.xlsx-Figure6c-Unnamed_4
Genes (10): IFNA2, IFNA5, IFNAR1, IFNAR2, IFNG, IFNGR1, IFNGR2, IFNL2, IFNLR1, IL10RB

Column: 41467_2021_24482_MOESM13_ESM.xlsx-Figure6d-Unnamed_4
Genes (22): BST2, IFI35, IFIH1, IFIT2, IFITM1, IRF1, IRF5, IRF7, JAK1, MAVS, MX1, PSMB8, PTPN6, RIGI, SOCS1, SOCS3, STAT1, STAT2, TBK1, TLR3, TRAF3, TYK2

Column: 41467_2021_24482_MOESM12_ESM.xlsx-Supplementary_Data9_1-Supplementary_Data9_1_GRN_in_asymptomatic_group
Caption: that of SARS-CoV-252. Insufficient activation of IFN signaling may contribute to severe cases of COVID-1**9**  Supplementary Data 9
Genes (472): ADNP, ADNP2, AFF1, AFF3, AFF4, AHCTF1, AHR, AKNA, ARID1A, ARID1B, ARID2, ARID3A, ARID3B, ARID4A, ARID4B, ARID5A, ARID5B, ARNT, ATF2, ATF4, ATF6, ATF6B, ATF7, ATMIN, BACH1, BACH2, BATF, BAZ2A, BAZ2B, BBX, BCL11A, BCL11B, BCL6, BCLAF1, BHLHE40, BLZF1, BMAL1, CAMTA2, CAPN15, CARHSP1, CBFB, CCDC88A, CDC5L, CDIP1, CEBPA, CEBPB, CEBPD, CEBPZ, CENPT, CIC, CIZ1, CNBP, CREB1, CREB3, CREB3L2, CREB5, CREBL2, CREBRF, CREBZF, CSDE1, CSRNP1, CTCF, CUX1, DBP, DDIT3, DMTF1, DNAJC1, E2F2, E2F3, E2F4, EGR1, ELF1, ELF2, ELF4, ELK3, ELK4, EOMES, ERF, ESRRA, ETS1, ETS2, ETV3, ETV6, FLI1, FOS, FOSB, FOSL2, FOXJ3, FOXK1, FOXN2, FOXN3, FOXO1, FOXO3, FOXO4, FOXP1, GABPA, GABPB1, GABPB2, GATA1, GATA3, GATAD2A, GATAD2B, GFI1, GFI1B, GLI4, GLMP, GMEB1, GMEB2, GON4L, GPBP1, GPBP1L1, GTF2I, GTF3A, HBP1, HHEX, HIF1A, HIVEP1, HIVEP2, HMBOX1, HMGA1, HMGB1, HMGB2, HMGXB3, HOPX, HSF1, ID1, ID2, IKZF1, IKZF2, IKZF3, IRF1, IRF2, IRF3, IRF4, IRF5, IRF7, IRF8, IRF9, JARID2, JAZF1, JDP2, JUN, JUNB, JUND, KHSRP, KLF1, KLF10, KLF11, KLF12, KLF13, KLF16, KLF2, KLF3, KLF4, KLF6, KLF7, KLF9, KMT2C, L3MBTL3, LCOR, LEF1, LITAF, LRRFIP1, LYL1, MAF, MAF1, MAFB, MAFF, MAFK, MAX, MAZ, MBD1, MBD2, MBD3, MBD4, MECP2, MEF2A, MEF2C, MEF2D, MGA, MIDEAS, MIER1, MIS18BP1, MLLT10, MLX, MLXIP, MNT, MTA1, MTA2, MTF1, MXD1, MXD3, MXD4, MXI1, MYBL1, MYC, MYSM1, NCOA1, NCOR1, NCOR2, NFAT5, NFATC1, NFATC2, NFATC3, NFE2, NFE2L1, NFE2L2, NFIA, NFIL3, NFIX, NFKB1, NFKB2, NFRKB, NFX1, NFXL1, NFYA, NFYC, NME2, NR1D2, NR1H2, NR2C1, NR2C2, NR3C1, NR3C2, NR4A2, NRF1, PARP12, PATZ1, PAX5, PAXBP1, PBRM1, PBX1, PBX2, PHB1, PIAS1, PIAS2, PLAGL1, PLAGL2, PLEK, PLSCR1, POU2F2, PPARD, PRDM1, PRDM2, PRDM4, PREB, PURB, RARA, RBCK1, RBPJ, RCOR1, RCOR3, REL, RELA, RELB, REPIN1, RERE, REST, RFX1, RFX3, RFX5, RFX7, RFXANK, RLF, RORA, RREB1, RUNX1, RUNX2, RUNX3, RXRA, RXRB, SATB1, SETBP1, SETDB1, SFPQ, SLC2A4RG, SMAD2, SMAD3, SMAD4, SMAD7, SMARCC1, SMARCC2, SMARCE1, SON, SOX6, SP1, SP100, SP110, SP140, SP140L, SP3, SP4, SPI1, SREBF1, SREBF2, SRF, SSRP1, STAT1, STAT2, STAT3, STAT4, STAT5A, STAT5B, STAT6, SUB1, TADA2B, TAL1, TAX1BP1, TBX21, TCF12, TCF25, TCF3, TCF7, TERF2, TET2, TFCP2, TFDP1, TFDP2, TFE3, TFEB, TGIF2, THAP11, THAP12, THAP4, THAP5, THAP7, THRA, THYN1, TMF1, TOX4, TP53, TRERF1, TSC22D1, TSC22D2, TSC22D3, TSC22D4, TSHZ1, TULP4, UBP1, UBTF, USF1, USF2, USF3, VDR, VEZF1, XBP1, YBX1, YBX3, YY1, ZBED1, ZBED4, ZBED5, ZBED6, ZBTB1, ZBTB10, ZBTB11, ZBTB14, ZBTB16, ZBTB18, ZBTB2, ZBTB24, ZBTB25, ZBTB33, ZBTB34, ZBTB37, ZBTB38, ZBTB4, ZBTB40, ZBTB44, ZBTB48, ZBTB7A, ZBTB7B, ZEB1, ZEB2, ZFP36L1, ZFP36L2, ZFP91, ZFX, ZFY, ZHX2, ZKSCAN1, ZKSCAN8, ZMIZ1, ZMIZ2, ZNF101, ZNF12, ZNF124, ZNF142, ZNF143, ZNF146, ZNF148, ZNF207, ZNF217, ZNF22, ZNF224, ZNF23, ZNF24, ZNF266, ZNF267, ZNF274, ZNF276, ZNF277, ZNF280D, ZNF281, ZNF292, ZNF3, ZNF316, ZNF317, ZNF318, ZNF319, ZNF32, ZNF324, ZNF335, ZNF33A, ZNF33B, ZNF384, ZNF385A, ZNF394, ZNF395, ZNF398, ZNF407, ZNF410, ZNF417, ZNF460, ZNF467, ZNF484, ZNF506, ZNF512, ZNF513, ZNF516, ZNF518B, ZNF544, ZNF558, ZNF574, ZNF580, ZNF581, ZNF586, ZNF587, ZNF587B, ZNF592, ZNF609, ZNF611, ZNF639, ZNF641, ZNF644, ZNF646, ZNF652, ZNF653, ZNF655, ZNF664, ZNF668, ZNF672, ZNF687, ZNF692, ZNF706, ZNF710, ZNF746, ZNF75A, ZNF76, ZNF770, ZNF776, ZNF780A, ZNF787, ZNF79, ZNF800, ZNF808, ZNF83, ZNF831, ZNF91, ZNFX1, ZSCAN25, ZXDC

Column: 41467_2021_24482_MOESM12_ESM.xlsx-Supplementary_Data9_2-Supplementary_Data9_2_GRN_in_mild_group; 41467_2021_24482_MOESM12_ESM.xlsx-Supplementary_Data9_5-Supplementary_Data9_5_TF_list_for_construct_GRNs
Caption: that of SARS-CoV-252. Insufficient activation of IFN signaling may contribute to severe cases of COVID-1**9**  Supplementary Data 9
Genes (473): ADNP, ADNP2, AFF1, AFF3, AFF4, AHCTF1, AHR, AKNA, ARID1A, ARID1B, ARID2, ARID3A, ARID3B, ARID4A, ARID4B, ARID5A, ARID5B, ARNT, ATF2, ATF4, ATF6, ATF6B, ATF7, ATMIN, BACH1, BACH2, BATF, BAZ2A, BAZ2B, BBX, BCL11A, BCL11B, BCL6, BCLAF1, BHLHE40, BLZF1, BMAL1, CAMTA2, CAPN15, CARHSP1, CBFB, CCDC88A, CDC5L, CDIP1, CEBPA, CEBPB, CEBPD, CEBPZ, CENPT, CIC, CIZ1, CNBP, CREB1, CREB3, CREB3L2, CREB5, CREBL2, CREBRF, CREBZF, CSDE1, CSRNP1, CTCF, CUX1, DBP, DDIT3, DMTF1, DNAJC1, E2F2, E2F3, E2F4, EGR1, ELF1, ELF2, ELF4, ELK3, ELK4, EOMES, ERF, ESRRA, ETS1, ETS2, ETV3, ETV6, FLI1, FOS, FOSB, FOSL2, FOXJ2, FOXJ3, FOXK1, FOXN2, FOXN3, FOXO1, FOXO3, FOXO4, FOXP1, GABPA, GABPB1, GABPB2, GATA1, GATA3, GATAD2A, GATAD2B, GFI1, GFI1B, GLI4, GLMP, GMEB1, GMEB2, GON4L, GPBP1, GPBP1L1, GTF2I, GTF3A, HBP1, HHEX, HIF1A, HIVEP1, HIVEP2, HMBOX1, HMGA1, HMGB1, HMGB2, HMGXB3, HOPX, HSF1, ID1, ID2, IKZF1, IKZF2, IKZF3, IRF1, IRF2, IRF3, IRF4, IRF5, IRF7, IRF8, IRF9, JARID2, JAZF1, JDP2, JUN, JUNB, JUND, KHSRP, KLF1, KLF10, KLF11, KLF12, KLF13, KLF16, KLF2, KLF3, KLF4, KLF6, KLF7, KLF9, KMT2C, L3MBTL3, LCOR, LEF1, LITAF, LRRFIP1, LYL1, MAF, MAF1, MAFB, MAFF, MAFK, MAX, MAZ, MBD1, MBD2, MBD3, MBD4, MECP2, MEF2A, MEF2C, MEF2D, MGA, MIDEAS, MIER1, MIS18BP1, MLLT10, MLX, MLXIP, MNT, MTA1, MTA2, MTF1, MXD1, MXD3, MXD4, MXI1, MYBL1, MYC, MYSM1, NCOA1, NCOR1, NCOR2, NFAT5, NFATC1, NFATC2, NFATC3, NFE2, NFE2L1, NFE2L2, NFIA, NFIL3, NFIX, NFKB1, NFKB2, NFRKB, NFX1, NFXL1, NFYA, NFYC, NME2, NR1D2, NR1H2, NR2C1, NR2C2, NR3C1, NR3C2, NR4A2, NRF1, PARP12, PATZ1, PAX5, PAXBP1, PBRM1, PBX1, PBX2, PHB1, PIAS1, PIAS2, PLAGL1, PLAGL2, PLEK, PLSCR1, POU2F2, PPARD, PRDM1, PRDM2, PRDM4, PREB, PURB, RARA, RBCK1, RBPJ, RCOR1, RCOR3, REL, RELA, RELB, REPIN1, RERE, REST, RFX1, RFX3, RFX5, RFX7, RFXANK, RLF, RORA, RREB1, RUNX1, RUNX2, RUNX3, RXRA, RXRB, SATB1, SETBP1, SETDB1, SFPQ, SLC2A4RG, SMAD2, SMAD3, SMAD4, SMAD7, SMARCC1, SMARCC2, SMARCE1, SON, SOX6, SP1, SP100, SP110, SP140, SP140L, SP3, SP4, SPI1, SREBF1, SREBF2, SRF, SSRP1, STAT1, STAT2, STAT3, STAT4, STAT5A, STAT5B, STAT6, SUB1, TADA2B, TAL1, TAX1BP1, TBX21, TCF12, TCF25, TCF3, TCF7, TERF2, TET2, TFCP2, TFDP1, TFDP2, TFE3, TFEB, TGIF2, THAP11, THAP12, THAP4, THAP5, THAP7, THRA, THYN1, TMF1, TOX4, TP53, TRERF1, TSC22D1, TSC22D2, TSC22D3, TSC22D4, TSHZ1, TULP4, UBP1, UBTF, USF1, USF2, USF3, VDR, VEZF1, XBP1, YBX1, YBX3, YY1, ZBED1, ZBED4, ZBED5, ZBED6, ZBTB1, ZBTB10, ZBTB11, ZBTB14, ZBTB16, ZBTB18, ZBTB2, ZBTB24, ZBTB25, ZBTB33, ZBTB34, ZBTB37, ZBTB38, ZBTB4, ZBTB40, ZBTB44, ZBTB48, ZBTB7A, ZBTB7B, ZEB1, ZEB2, ZFP36L1, ZFP36L2, ZFP91, ZFX, ZFY, ZHX2, ZKSCAN1, ZKSCAN8, ZMIZ1, ZMIZ2, ZNF101, ZNF12, ZNF124, ZNF142, ZNF143, ZNF146, ZNF148, ZNF207, ZNF217, ZNF22, ZNF224, ZNF23, ZNF24, ZNF266, ZNF267, ZNF274, ZNF276, ZNF277, ZNF280D, ZNF281, ZNF292, ZNF3, ZNF316, ZNF317, ZNF318, ZNF319, ZNF32, ZNF324, ZNF335, ZNF33A, ZNF33B, ZNF384, ZNF385A, ZNF394, ZNF395, ZNF398, ZNF407, ZNF410, ZNF417, ZNF460, ZNF467, ZNF484, ZNF506, ZNF512, ZNF513, ZNF516, ZNF518B, ZNF544, ZNF558, ZNF574, ZNF580, ZNF581, ZNF586, ZNF587, ZNF587B, ZNF592, ZNF609, ZNF611, ZNF639, ZNF641, ZNF644, ZNF646, ZNF652, ZNF653, ZNF655, ZNF664, ZNF668, ZNF672, ZNF687, ZNF692, ZNF706, ZNF710, ZNF746, ZNF75A, ZNF76, ZNF770, ZNF776, ZNF780A, ZNF787, ZNF79, ZNF800, ZNF808, ZNF83, ZNF831, ZNF91, ZNFX1, ZSCAN25, ZXDC

Column: 41467_2021_24482_MOESM12_ESM.xlsx-Supplementary_Data9_3-Supplementary_Data9_3_GRN_in_severe_group
Caption: that of SARS-CoV-252. Insufficient activation of IFN signaling may contribute to severe cases of COVID-1**9**  Supplementary Data 9
Genes (453): ADNP, ADNP2, AFF1, AFF3, AFF4, AHCTF1, AHR, AKNA, ARID1A, ARID1B, ARID2, ARID3A, ARID3B, ARID4A, ARID4B, ARID5A, ARID5B, ARNT, ATF2, ATF4, ATF6, ATF6B, ATF7, ATMIN, BACH1, BACH2, BATF, BAZ2A, BAZ2B, BBX, BCL11A, BCL11B, BCL6, BCLAF1, BHLHE40, BLZF1, BMAL1, CAMTA2, CAPN15, CBFB, CCDC88A, CDC5L, CDIP1, CEBPA, CEBPB, CEBPD, CEBPZ, CENPT, CIC, CIZ1, CNBP, CREB3, CREB3L2, CREB5, CREBL2, CREBRF, CREBZF, CSDE1, CSRNP1, CTCF, CUX1, DBP, DDIT3, DMTF1, DNAJC1, E2F2, E2F3, E2F4, ELF1, ELF2, ELF4, ELK3, ELK4, EOMES, ERF, ESRRA, ETS1, ETS2, ETV3, ETV6, FLI1, FOS, FOSB, FOSL2, FOXJ2, FOXJ3, FOXK1, FOXN2, FOXN3, FOXO1, FOXO3, FOXO4, FOXP1, GABPA, GABPB1, GATA1, GATA3, GATAD2A, GATAD2B, GFI1, GFI1B, GLI4, GLMP, GMEB1, GMEB2, GON4L, GPBP1, HBP1, HHEX, HIF1A, HIVEP1, HIVEP2, HMBOX1, HMGA1, HMGB1, HMGB2, HMGXB3, HOPX, ID1, ID2, IKZF1, IKZF2, IKZF3, IRF1, IRF2, IRF3, IRF4, IRF5, IRF7, IRF8, IRF9, JARID2, JAZF1, JDP2, JUN, JUNB, KHSRP, KLF1, KLF10, KLF11, KLF12, KLF13, KLF16, KLF2, KLF3, KLF4, KLF6, KLF7, KLF9, KMT2C, L3MBTL3, LCOR, LEF1, LITAF, LRRFIP1, LYL1, MAF, MAF1, MAFB, MAFF, MAZ, MBD1, MBD2, MBD3, MBD4, MECP2, MEF2A, MEF2C, MEF2D, MGA, MIDEAS, MIER1, MIS18BP1, MLLT10, MLX, MLXIP, MNT, MTA1, MTA2, MTF1, MXD1, MXD3, MXI1, MYBL1, MYC, MYSM1, NCOA1, NCOR1, NCOR2, NFAT5, NFATC1, NFATC2, NFATC3, NFE2, NFE2L1, NFE2L2, NFIA, NFIL3, NFIX, NFKB1, NFKB2, NFRKB, NFX1, NFXL1, NFYA, NFYC, NME2, NR1D2, NR1H2, NR2C1, NR2C2, NR3C1, NR3C2, NR4A2, NRF1, PARP12, PATZ1, PAX5, PAXBP1, PBRM1, PBX1, PBX2, PHB1, PIAS1, PIAS2, PLAGL1, PLAGL2, PLEK, PLSCR1, POU2F2, PPARD, PRDM1, PRDM2, PRDM4, PREB, PURB, RARA, RBCK1, RBPJ, RCOR1, RCOR3, REL, RELA, RELB, REPIN1, RERE, REST, RFX1, RFX5, RFX7, RLF, RORA, RREB1, RUNX1, RUNX2, RUNX3, RXRA, RXRB, SATB1, SETBP1, SETDB1, SFPQ, SLC2A4RG, SMAD2, SMAD3, SMAD4, SMAD7, SMARCC1, SMARCC2, SMARCE1, SON, SOX6, SP1, SP110, SP140, SP140L, SP3, SP4, SPI1, SREBF1, SREBF2, SRF, SSRP1, STAT1, STAT2, STAT3, STAT4, STAT5A, STAT5B, STAT6, SUB1, TADA2B, TAL1, TBX21, TCF12, TCF25, TCF3, TCF7, TERF2, TFCP2, TFDP1, TFDP2, TFEB, TGIF2, THAP11, THAP12, THAP4, THAP5, THAP7, THRA, THYN1, TMF1, TOX4, TP53, TRERF1, TSC22D1, TSC22D2, TSC22D3, TSC22D4, TSHZ1, TULP4, UBP1, UBTF, USF1, USF2, USF3, VDR, VEZF1, XBP1, YBX1, YBX3, YY1, ZBED1, ZBED4, ZBED5, ZBED6, ZBTB1, ZBTB10, ZBTB11, ZBTB14, ZBTB16, ZBTB18, ZBTB2, ZBTB24, ZBTB25, ZBTB33, ZBTB34, ZBTB37, ZBTB38, ZBTB4, ZBTB40, ZBTB44, ZBTB48, ZBTB7A, ZBTB7B, ZEB1, ZEB2, ZFP36L1, ZFP36L2, ZFP91, ZFX, ZFY, ZHX2, ZKSCAN1, ZKSCAN8, ZMIZ1, ZMIZ2, ZNF101, ZNF12, ZNF124, ZNF142, ZNF143, ZNF146, ZNF148, ZNF207, ZNF217, ZNF22, ZNF224, ZNF23, ZNF24, ZNF266, ZNF267, ZNF274, ZNF276, ZNF277, ZNF280D, ZNF281, ZNF292, ZNF3, ZNF316, ZNF317, ZNF318, ZNF319, ZNF32, ZNF324, ZNF335, ZNF33A, ZNF33B, ZNF384, ZNF385A, ZNF394, ZNF395, ZNF398, ZNF407, ZNF417, ZNF460, ZNF467, ZNF484, ZNF506, ZNF512, ZNF513, ZNF516, ZNF518B, ZNF558, ZNF574, ZNF580, ZNF581, ZNF586, ZNF587, ZNF587B, ZNF592, ZNF609, ZNF611, ZNF639, ZNF641, ZNF644, ZNF646, ZNF652, ZNF653, ZNF655, ZNF664, ZNF668, ZNF672, ZNF687, ZNF692, ZNF706, ZNF710, ZNF746, ZNF75A, ZNF76, ZNF770, ZNF776, ZNF780A, ZNF787, ZNF79, ZNF800, ZNF808, ZNF83, ZNF831, ZNF91, ZNFX1, ZSCAN25, ZXDC

Column: 41467_2021_24482_MOESM12_ESM.xlsx-Supplementary_Data9_4-Supplementary_Data9_4_GRN_in_critical_group
Caption: that of SARS-CoV-252. Insufficient activation of IFN signaling may contribute to severe cases of COVID-1**9**  Supplementary Data 9
Genes (397): ADNP, ADNP2, AFF1, AFF4, AHCTF1, AHR, AKNA, ARID1A, ARID1B, ARID2, ARID3A, ARID3B, ARID4A, ARID4B, ARID5A, ARID5B, ARNT, ATF2, ATF4, ATF6, ATF6B, ATF7, ATMIN, BACH2, BAZ2A, BAZ2B, BBX, BCL11B, BCL6, BCLAF1, BHLHE40, BLZF1, BMAL1, CAMTA2, CAPN15, CBFB, CCDC88A, CDC5L, CDIP1, CEBPA, CEBPB, CEBPD, CEBPZ, CENPT, CIC, CIZ1, CNBP, CREB3, CREB3L2, CREB5, CREBZF, CSDE1, CSRNP1, CTCF, CUX1, DBP, DDIT3, DMTF1, DNAJC1, E2F2, E2F3, E2F4, EGR1, ELF1, ELF2, ELF4, ELK3, ELK4, EOMES, ERF, ESRRA, ETS1, ETS2, ETV3, ETV6, FLI1, FOS, FOSL2, FOXJ2, FOXJ3, FOXK1, FOXN2, FOXN3, FOXO1, FOXO3, FOXO4, FOXP1, GABPA, GABPB1, GATA1, GATAD2A, GATAD2B, GFI1, GLI4, GLMP, GMEB1, GMEB2, GPBP1, GPBP1L1, GTF2I, HBP1, HHEX, HIF1A, HIVEP1, HIVEP2, HMBOX1, HMGB1, HMGB2, HMGXB3, ID1, ID2, IKZF1, IKZF2, IKZF3, IRF1, IRF5, IRF7, IRF8, IRF9, JARID2, JAZF1, JDP2, JUNB, JUND, KHSRP, KLF1, KLF10, KLF11, KLF12, KLF13, KLF16, KLF2, KLF3, KLF4, KLF6, KLF7, KMT2C, L3MBTL3, LCOR, LEF1, LITAF, LRRFIP1, MAF1, MAFB, MBD1, MBD2, MBD3, MBD4, MEF2A, MEF2C, MEF2D, MIDEAS, MIER1, MLX, MLXIP, MNT, MTA1, MTA2, MTF1, MXD1, MXD3, MXI1, MYC, MYSM1, NCOR1, NCOR2, NFATC2, NFATC3, NFE2, NFE2L1, NFIL3, NFIX, NFKB1, NFKB2, NFRKB, NFX1, NFXL1, NFYA, NFYC, NME2, NR1D2, NR2C1, NR2C2, NR3C1, NR3C2, NR4A2, NRF1, PARP12, PATZ1, PAX5, PAXBP1, PBRM1, PBX2, PHB1, PIAS1, PLAGL1, PLAGL2, PLEK, PLSCR1, POU2F2, PPARD, PRDM4, PREB, PURB, RARA, RBCK1, RBPJ, RCOR1, RCOR3, REL, RELA, REPIN1, RERE, REST, RFX1, RFX5, RFX7, RFXANK, RORA, RREB1, RUNX1, RUNX2, RUNX3, RXRB, SETBP1, SETDB1, SFPQ, SLC2A4RG, SMAD3, SMAD7, SMARCC2, SMARCE1, SON, SOX6, SP1, SP110, SP140, SP140L, SP3, SP4, SPI1, SREBF1, SREBF2, SRF, SSRP1, STAT1, STAT2, STAT3, STAT4, STAT5A, STAT5B, STAT6, SUB1, TAL1, TBX21, TCF12, TCF25, TCF3, TCF7, TFCP2, TFDP1, TFEB, TGIF2, THAP11, THAP12, THAP4, THAP7, THYN1, TMF1, TP53, TRERF1, TSC22D1, TSC22D2, TSC22D4, TSHZ1, TULP4, UBP1, UBTF, USF1, USF2, USF3, VDR, VEZF1, XBP1, YBX1, YBX3, ZBED1, ZBED4, ZBED5, ZBED6, ZBTB1, ZBTB10, ZBTB11, ZBTB14, ZBTB16, ZBTB18, ZBTB2, ZBTB24, ZBTB25, ZBTB33, ZBTB34, ZBTB37, ZBTB38, ZBTB4, ZBTB40, ZBTB44, ZBTB48, ZBTB7A, ZBTB7B, ZEB1, ZEB2, ZFP36L1, ZFP36L2, ZFP91, ZFX, ZKSCAN1, ZKSCAN8, ZMIZ1, ZMIZ2, ZNF101, ZNF12, ZNF124, ZNF142, ZNF146, ZNF148, ZNF207, ZNF217, ZNF22, ZNF224, ZNF23, ZNF24, ZNF266, ZNF267, ZNF274, ZNF276, ZNF277, ZNF280D, ZNF281, ZNF292, ZNF316, ZNF317, ZNF318, ZNF319, ZNF32, ZNF324, ZNF335, ZNF33A, ZNF33B, ZNF384, ZNF385A, ZNF395, ZNF398, ZNF407, ZNF417, ZNF460, ZNF467, ZNF484, ZNF506, ZNF512, ZNF513, ZNF516, ZNF518B, ZNF544, ZNF558, ZNF574, ZNF580, ZNF581, ZNF587, ZNF587B, ZNF609, ZNF611, ZNF641, ZNF646, ZNF652, ZNF653, ZNF655, ZNF664, ZNF668, ZNF672, ZNF687, ZNF692, ZNF706, ZNF710, ZNF746, ZNF75A, ZNF76, ZNF770, ZNF776, ZNF780A, ZNF787, ZNF79, ZNF800, ZNF808, ZNF83, ZNF831, ZSCAN25, ZXDC

Column: 41467_2021_24482_MOESM8_ESM.xlsx-Supplementary_Data5_1-Supplementary_Data5_1_Clusters_of_mRNAs
Caption: expression patterns were identified across patients with different disease severities (Fig. 2a, Supplementary Data **5.1**)  Supplementary Data 5
Genes (1125): ABCA1, ABCA13, ABCC3, ABCC5, ABCG1, ABHD2, ABHD4, ABHD5, ABLIM3, ACOX1, ACSL1, ACTN1, ADAM8, ADAM9, ADAMTSL4, ADCY4, ADGRE2, ADGRE3, ADGRE5, ADGRG3, ADM, ADORA2A, AFF2, AGO4, ALOX12, ALOX15, ALOX5, ALOX5AP, ALPK1, ALPL, AMPD2, ANKRD33B, ANO10, ANO6, ANPEP, ANXA11, ANXA3, AOC2, AOC3, AP5B1, APBB1IP, APMAP, APOBEC3A, APOBEC3B, APOBR, APP, AQP10, AQP9, ARAP1, ARAP3, ARHGAP18, ARHGAP21, ARHGAP25, ARHGAP26, ARHGAP6, ARHGAP9, ARHGEF40, ARID3A, ARID5A, ARL11, ARL8A, ARMC5, ARPC4-TTLL3, ARRB2, ASAP1, ASAP2, ASF1B, ASPRV1, ATF3, ATF4, ATG16L2, ATG2A, ATP6V0B, ATP8B4, AVIL, AZU1, B3GNT5, B3GNT8, B4GALT5, BAD, BAIAP3, BASP1, BATF2, BAZ2A, BAZ2B, BBC3, BCL2A1, BCL3, BCL6, BEST1, BHLHE40, BID, BIN3, BMP6, BOD1L1, BORCS8-MEF2B, BPI, BRD2, BRI3, BRPF3, BST1, BTBD19, BTG2, BTNL8, C10orf105, C16orf54, C17orf107, C1RL, C1orf198, C3orf62, C4BPA, C5AR1, C5AR2, C8orf58, C9orf72, CA4, CALD1, CAMK1D, CAMKK1, CAMP, CANT1, CAPNS1, CARD6, CASP4, CASP5, CASS4, CBFA2T3, CBX4, CCDC125, CCDC17, CCDC88B, CCDC9, CCIN, CCL3, CCL3L1, CCL3L3, CCL4L1, CCL4L2, CCNG2, CCNJL, CCNL1, CCPG1, CCR1, CCR3, CD14, CD151, CD177, CD300A, CD300LF, CD302, CD46, CD55, CD63, CD68, CD83, CD9, CDA, CDC42EP2, CDC42EP4, CDK19, CDK2AP1, CDKN1A, CEACAM1, CEACAM3, CEACAM4, CEACAM6, CEACAM8, CEBPB, CEBPD, CEP19, CEP295NL, CEP63, CFAP119, CFAP45, CFAP92, CFLAR, CHI3L1, CHKA, CHMP1B, CHMP2A, CHRNE, CHST15, CHST7, CHSY1, CIC, CIMAP1B, CKAP4, CKLF, CLC, CLEC1B, CLEC4D, CLEC4E, CLEC7A, CLIP2, CLU, CMIP, CMTM1, CMTM2, CMTM5, CNPY3, CNTNAP3, COL18A1, COL9A2, CORO1C, CPA3, CPD, CPPED1, CPQ, CR1, CREB5, CRISP3, CRISPLD2, CSAD, CSF1, CSF2RA, CSF2RB, CSF3R, CSRNP1, CSTA, CTBS, CTDSPL, CTRL, CTSA, CTSD, CTSZ, CTTN, CWC25, CXCL1, CXCL16, CXCL8, CXCR1, CXCR2, CXorf65, CYB5D1, CYB5R4, CYP4F3, CYRIB, CYSTM1, CYTH4, CYTIP, DAB2, DAPK2, DBN1, DDAH2, DDIT3, DDIT4, DEDD2, DEF8, DEFA1, DEFA1B, DEFA3, DEFA4, DENND3, DENND5A, DGAT2, DHRS13, DHRS9, DHRSX, DHX34, DIPK1B, DLG4, DNAAF11, DNAJB6, DNTTIP1, DOCK4, DOCK5, DOK3, DPEP2, DPEP3, DSC2, DTX4, DUSP1, DYNLT4, DYSF, EAF1, ECE1, EEPD1, EFEMP2, EFHD2, EGLN1, EGR1, EGR2, EGR3, EHD3, EID3, EIF5, ELANE, ELAPOR1, ELL, EMD, ENTPD1, EPHB1, EPHB4, EPN2, EPS15L1, EREG, ERF, ERGIC1, ERV3-1, ESAM, ETS2, ETV7, EVA1B, EVI2B, EXOSC4, EXT1, EXTL3, F11R, F13A1, F2RL1, F5, FADS1, FADS2, FAM174A, FAM209A, FAM209B, FAM229A, FAM53C, FAM8A1, FAR2, FBRS, FBXL13, FCAR, FCER1G, FCGR1A, FCGR2A, FCGR3B, FCGRT, FERMT3, FES, FFAR2, FGD4, FGR, FHL3, FLOT1, FMNL1, FNDC3B, FOLR3, FOS, FOSB, FOSL1, FOSL2, FPR1, FPR2, FRAT1, FRAT2, FRY, FTH1, FUT4, FUT7, G0S2, G6PD, GAB2, GABARAPL1, GADD45B, GADD45G, GALNS, GAPT, GAS7, GATA2, GATAD2A, GBP2, GCA, GET3, GHRL, GK, GLT1D1, GMFG, GMIP, GNA15, GNB2, GNG10, GNG5, GNL1, GP1BA, GP5, GP6, GP9, GPAT3, GPR162, GPR27, GPR84, GRK6, GSN, GSR, GSTM4, GTPBP1, GTPBP2, GUCY1B1, GZF1, H2BC18, H2BC21, H3-3A, H3-3B, HAL, HBEGF, HBP1, HCAR2, HCAR3, HCK, HCLS1, HDC, HELZ2, HGF, HIC1, HIF1A, HIP1, HIPK2, HLA-C, HLX, HMOX1, HNRNPH2, HOMER2, HOMER3, HP, HPSE, HRH2, HSD17B11, HSDL2, HSH2D, HSPA1A, HSPA1B, HSPA5, HSPA6, HYCC2, ICAM1, ICAM3, IER2, IER3, IER5, IFIT1, IFIT2, IFIT3, IFITM2, IFITM3, IFNGR2, IFRD1, IGF1R, IGF2R, IGFBP7, IGSF6, IKBIP, IL10RB, IL13RA1, IL17RA, IL18R1, IL18RAP, IL1B, IL1R1, IL1R2, IL1RAP, IL1RN, IL33R, IL3RA, IL4R, IL5RA, IL6R, ILK, IMPA2, IMPDH1, INKA1, INKA2, INSL3, IPMK, IQCN, IQGAP1, IRAG1, IRAG2, IRF1, IRF2BPL, IRGQ, IRS2, ITGA2B, ITGA5, ITGAM, ITGAX, ITGB3, ITGB5, ITM2B, ITPK1, ITPRIP, JAML, JDP2, JMJD1C, JMJD6, JUN, JUNB, JUND, KBTBD11, KBTBD7, KCNH3, KCNJ15, KCNJ2, KCNK7, KDM6B, KHNYN, KIAA0232, KIF13A, KIF1B, KIF27, KIF3C, KIFC3, KLF16, KLF2, KLF5, KLF7, KLHL2, KLHL21, KLLN, KMT2D, KREMEN1, KRT23, LAMP2, LAMTOR1, LAPTM5, LAT2, LATS2, LCN2, LCP1, LDB3, LDLR, LETM2, LGALS9C, LGALSL, LILRA1, LILRA2, LILRA5, LILRA6, LILRB2, LILRB3, LIMK2, LIN7A, LIPN, LITAF, LMNA, LMTK1, LOC102724428, LPAR2, LPCAT2, LRFN1, LRG1, LRP10, LRRC25, LRRC4, LRRFIP2, LRRK2, LRWD1, LSM10, LSMEM1, LST1, LTBR, LTF, LY6G5B, LY6G6F, LY96, LYN, MAFB, MAFF, MAK, MAN1A1, MANSC1, MAP1A, MAP1LC3A, MAP1LC3B, MAP1LC3C, MAP3K11, MAP7D1, MAPK14, MAPK3, MAPKAPK2, MAPRE3, MARCKS, MARCKSL1, MARK2, MARVELD1, MAST3, MAZ, MBD6, MBOAT7, MCAT, MCEMP1, MCL1, MCTP2, MDK, MED13L, MEF2D, MEFV, MEGF9, MEIS1, MEPCE, MEST, METRNL, MGAM, MGAM2, MGAT4B, MGLL, MGST1, MID1IP1, MIDN, MILR1, MINDY1, MKNK1, MLLT1, MME, MMP25, MMP8, MMP9, MNDA, MOB3A, MPIG6B, MPL, MPO, MPPE1, MPZ, MPZL1, MPZL3, MS4A3, MSL1, MSRB1, MSRB2, MT1E, MTARC1, MTHFS, MTX1, MX2, MXD1, MXD3, MYADM, MYBPC3, MYLIP, MYLK, MYO1F, MYO9B, N4BP1, NABP1, NADK, NAIP, NAMPT, NBEAL2, NBPF10, NCF1, NCF2, NCF4, NCOA1, NDEL1, NDST1, NECTIN1, NECTIN2, NEDD9, NFAM1, NFIL3, NFKB2, NFKBIA, NFKBID, NFKBIE, NFKBIZ, NHS, NHSL2, NIBAN1, NINJ1, NLGN3, NLRP12, NLRP6, NMI, NOCT, NOD2, NOP10, NOTCH1, NQO2, NR1H2, NR4A1, NR4A2, NR4A3, NR6A1, NRBF2, NRGN, NRIP3, NSUN7, NT5C2, NTNG2, NUAK2, NUMB, NUMBL, NUP153, NXN, OGFRL1, OLFM4, OR52K2, ORAI2, OSCAR, OSGIN2, OSM, OSTF1, OXER1, P2RX1, P2RY13, P2RY14, P2RY2, PACSIN2, PADI2, PADI4, PAF1, PAK1, PANX2, PAQR6, PARVB, PBX2, PCSK6, PCYT1B, PDE1B, PDE4B, PDGFA, PDGFC, PDLIM1, PDLIM7, PDZD8, PEAK3, PECAM1, PELI1, PELI2, PER1, PFKFB3, PFKFB4, PGD, PGLYRP1, PGRMC1, PHACTR1, PHC2, PHF21A, PHF23, PHLDA1, PHLDA2, PHTF1, PI3, PI4K2A, PIGBOS1, PIGX, PIK3CD, PIK3R5, PIK3R6, PILRA, PIM3, PISD, PKM, PLA2G12A, PLAGL1, PLAUR, PLB1, PLBD1, PLCG2, PLEK, PLEKHG2, PLEKHG3, PLEKHO2, PLIN3, PLIN4, PLIN5, PLK2, PLK3, PLPPR2, PLXNC1, PMAIP1, PNPLA8, POU5F1, PPCDC, PPIF, PPM1F, PPP1R12B, PPP1R15A, PPP1R15B, PPP1R18, PPP1R3B, PPP4R1, PRAM1, PRDM5, PREX1, PRKAR1B, PRKCD, PRKD2, PRKRIP1, PRMT2IP, PROK2, PROS1, PRR13, PRR3, PRR7, PRRG4, PRSS33, PRTFDC1, PSENEN, PSTPIP2, PTAFR, PTGIR, PTGS1, PTGS2, PTP4A1, PTPN12, PTPRE, PTPRN2, PVR, PXN, PYGL, PYGM, QPCT, QSOX1, QTGAL, RAB11FIP1, RAB20, RAB32, RAB3D, RAB44, RAB5IF, RAF1, RALB, RAPGEF2, RAPGEFL1, RARA, RASGRP4, RASSF2, RBM47, RBP7, RBPMS2, RCN3, REC8, RELB, RELL1, RELT, REM2, REPS2, RFLNB, RFX2, RGL2, RGL4, RGPD2, RGS2, RHOB, RHOBTB1, RHOG, RILPL1, RILPL2, RIPK2, RNASE2, RNASE3, RNASET2, RNF130, RNF141, RNF149, RNF19B, RNF24, ROPN1L, RP2, RRAGD, RRP12, RSAD2, RTL8C, RTN2, RTN3, RUBCNL, RUFY1, RUSC2, S100A11, S100A12, S100A8, S100A9, S100P, SAT1, SBNO2, SCARF1, SCN1B, SDC4, SDCBP, SDE2, SEC14L5, SEC61A2, SECTM1, SELL, SELP, SEMA4A, SEMA7A, SEPTIN5, SERPINA1, SERPINE2, SERPING1, SERTAD1, SERTAD2, SERTAD3, SESN2, SFN, SFXN5, SGK1, SH2B2, SHKBP1, SIGLEC10, SIGLEC14, SIGLEC5, SIGLEC7, SIGLEC9, SIPA1L1, SIPA1L2, SIRPA, SIRPB1, SIRPB2, SIRPD, SKAP2, SLC10A3, SLC11A1, SLC15A3, SLC15A4, SLC16A3, SLC19A1, SLC22A15, SLC24A3, SLC25A44, SLC26A8, SLC2A3, SLC2A5, SLC31A1, SLC31A2, SLC40A1, SLC43A2, SLC45A3, SLC45A4, SLC49A4, SLC6A6, SLC9A1, SLC9A8, SLPI, SMAP2, SMCHD1, SMIM3, SMPD3, SMPDL3A, SNN, SNX10, SOCS3, SOD2, SORL1, SP110, SPACDR, SPAG1, SPARC, SPATA2, SPATA2L, SPHK1, SPI1, SPNS3, SPTY2D1, SRGN, SRPK1, SSH2, SSH3, ST3GAL4, ST6GALNAC2, ST6GALNAC3, STARD10, STAT3, STEAP4, STK40, STON2, STRN4, STX11, STX1A, STX3, SULF2, SULT1A1, SULT1B1, SUSD6, SVIL, TAGLN2, TAMALIN, TBC1D3L, TBKBP1, TBL1X, TBXA2R, TBXAS1, TCIRG1, TCN1, TEC, TECPR2, TEKTIP1, TENT5A, TET2, TFE3, TFEB, TGFA, TGIF2-RAB5IF, TGM3, THBD, THBS1, THEMIS2, THOC5, THRA, TIAM2, TIGD3, TIMP2, TLE3, TLE5, TLN1, TLR1, TLR2, TLR4, TLR6, TLR8, TLR9, TM6SF1, TMCC1, TMCC3, TMEM119, TMEM120A, TMEM127, TMEM140, TMEM154, TMEM164, TMEM184B, TMEM234, TMEM45B, TMEM59, TMEM71, TMEM88, TMEM91, TNF, TNFAIP2, TNFAIP3, TNFAIP6, TNFRSF10C, TNFRSF12A, TNFRSF1A, TNFRSF9, TNFSF13B, TNFSF14, TNK2, TNRC18, TOB1, TOMM40L, TOPORS, TP53I11, TP53INP2, TPM3, TPM4, TPPP3, TPRG1L, TPST1, TREM1, TREML1, TREML2, TREML4, TRIB1, TRIM21, TRIM25, TRPM6, TSC22D2, TSC22D3, TSEN34, TSHZ3, TSPAN2, TSPAN33, TSPAN9, TTC7B, TTYH3, TUBA1A, TUBA8, TXN, TYROBP, U2AF1, UAP1L1, UBE2C, UBE2D1, UBE2R2, UBE2S, UBN1, UBTD1, UBXN2B, ULK1, UNC119, UPB1, UPK3B, UPP1, USB1, VASP, VCL, VDR, VEGFA, VMP1, VNN1, VNN2, VPS9D1, VSIR, VSTM1, VWF, WAS, WASF3, WDFY3, WHRN, WLS, WWC3, XKR8, XPO6, YPEL5, YWHAH, ZBTB43, ZC3H12A, ZC3HAV1L, ZCCHC2, ZDHHC18, ZFAND2A, ZFAND3, ZFP36, ZFP36L1, ZMIZ1, ZNF117, ZNF185, ZNF281, ZNF296, ZNF324, ZNF429, ZNF438, ZNF467, ZNF503, ZNF516, ZNF574, ZNF646, ZNF687, ZNF746, ZNRD2, ZYX
